Paper: PMC3337474
Source: Rummagene, which extracts columns of genes from supplementary tables. Genes are given as human symbols even where the study used another organism, and not in the table's order.

Column: 453.nxml--Human_Protein
Caption: Man (OMIM) entries related to various cancers, neuronal diseases or syndromes, myopathies, and porphyria (**Table 3**)  Predicted interaction partners of the Tor kinases whose orthologs are associated with human diseaseCLN3PDHBCYCSPDK3PPOX
Genes (5): PDK3 CYCS CLN3 PDHB PPOX
